Paper: PMC11369644
Source: Rummagene, which extracts columns of genes from supplementary tables. Genes are given as human symbols even where the study used another organism, and not in the table's order.

Column: fendo-15-1443573.nxml-Table_2-Biomarkers
Genes (6): EGF, GC, HAVCR1, NPHS1, RBP4, TIMP1
